Paper: PMC11784134
Gene lists read by software from the paper's tables and supplementary files (Rummagene). Names were converted to human gene symbols, whatever the organism studied; row order is not kept.

Column: jitc-13-1-s001.pdf-0-Unnamed_0
Genes (14): CCL1 CCL3 CD274 CD93 CHI3L1 CXCL13 CXCL9 IL12B IL15RA IL33 KITLG TNF TNFRSF1A TREM1

Column: jitc-13-1-s001.pdf-1-Protein
Genes (9): CCL1 CD274 CXCL9 IL20 IL5 TNFSF15 TNFSF4 TREM1 TSLP

Column: jitc-13-1-s001.pdf-4-Protein
Genes (6): CCL1 IL17A IL36A SPP1 TNF TNFRSF8
